Paper: PMC8278601
Source: Rummagene, which extracts columns of genes from supplementary tables. Genes are given as human symbols even where the study used another organism, and not in the table's order.

Column: 13287_2021_2431_MOESM1_ESM.xls-Chrond-exos_vs_MSC-Exos-Unnamed_5
Caption: MSC-Exos. The differentially expressed circRNAs from all three paired samples are shown in Fig. **1**  Additional file 1: Table S1. circRNA expression profiles in exosomes before and after chondrogenic differentiation of MSCs. The expression profiles of circRNAs in exosomes before and after chondrogenic differentiation were detected using a circRNA microarray. SAM statistical software was used to identify differentially expressed circRNAs between undifferentiated MSC-Exos and chondro-differentiated MSC-Exos. Among the circRNAs that were consistently differentially expressed in all three paired samples, 12 were upregulated (fold change ≥ 2) in chondro-differentiated MSC-Exos compared to their expression levels in undifferentiated MSC-Exos
Genes (45): MAP2K2, GAPDH, AEBP2, SLC38A10, SEC31A, TPCN1, EARS2, BRWD3, DNMT3A, RARB, NDUFB2, LRP5, SLC1A5, NR4A3, CEMIP, ATP2A3, H2AC12, C1orf116, TRIM6, SLC9A1, GTPBP3, PSMC6, CRIM1, TSC2, APP, SRPK1, PLXNA1, LMF1, ITGAL, PPP6R1, FGFR1, RPLP2, GPBP1L1, ZC3H7B, LMO1, PRKAR1B, VPS51, TMEM258, LPAR1, RPS21, C1orf122, PIF1, CERS6, CFAP161, GRIN2D

Column: 13287_2021_Article_2431.nxml--Gene_symbol
Caption: MSC-Exos. The differentially expressed circRNAs from all three paired samples are shown in Fig. **1**  Top 10 differentially expressed exosomal circRNAs (Chrond-exos vs normal exos)AEBP2ZC3H7BPIF1TSC2BRWD3GPBP1L1ITGALNR4A3NDUFB2SRPK1
Genes (10): NDUFB2, NR4A3, ITGAL, AEBP2, SRPK1, ZC3H7B, GPBP1L1, PIF1, TSC2, BRWD3
